Gene lists read by software from the paper's tables and supplementary files (Rummagene). Names were converted to human gene symbols, whatever the organism studied; row order is not kept.

Genes (1330): RCL1, CD2, LSP1, CD53, EPX, ADISSP, KIAA0930, TMEM258, GATA2, TUBA1B, GIMAP1, NARF, FUT7, IL10RB, SLC25A5, HMGN1, METTL5, CYBC1, VAT1, CCDC28B, ZNRD2, EMB, EBNA1BP2, TMPO, RIPOR2, TXN2, CKS2, DEPDC1B, LIMD2, SH3BGRL3, ECH1, SUMO2, CKAP2L, CD9, COMMD6, SOCS2, IL7R, IL16, NPDC1, TBCB, CLSPN, BIN2, OFD1, ARMH1, MTX1, GFUS, THEMIS2, DNTT, PTGS1, CMAS, SEL1L3, REEP5, HSPA1A, HDC, MTHFD2, RNASET2, CA1, RPLP1, GTSE1, TROAP, PLD4, TRIM28, CD79B, IL1B, CAMP, MYL12B, TAGLN2, AKR1B1, LCP1, GYPB, OAZ1, HNRNPA2B1, RBM8A, SOX4, NHP2, SNRPF, CYRIB, FGL2, SLAMF7, CCDC50, LMO4, TFR2, MRPS15, UQCR11, H2AZ2, IGFBP2, CXCR4, POU2F2, KCTD12, H2AC6, BEX2, JTB, TESPA1, AKR1A1, NDUFB9, BLNK, DECR1, CRHBP, MRPL2, DHFR, COTL1, EIF3E, TYMS, CCNA2, PARK7, CEBPA, ANAPC11, EIF1AY, CD79A, SERP1, HNRNPD, ZWINT, THOC3, DPM2, TMEM50A, KCTD5, CKB, SYK, RPL22, ORAI3, UROS, HSP90AA1, EAF2, HNRNPAB, COX8A, HBQ1, HBD, PLEK, PIP4P1, SNU13, NOP16, KIFC1, SEMA4A, GNB2, MPST, TASL, CENPU, EIF4EBP1, RACGAP1, SRGN, NDUFS6, PGAP4, PIN1, TUFM, DHRS7, MS4A2, NIPSNAP2, SRSF3, GAPDH, ARPC2, FECH, OTULINL, H3-3B, RPS16, HNRNPR, ITM2B, SSB, MLLT11, MGST1, CAPZB, PRDX1, NEGR1, MYO1F, ARPC4, MAL, CA2, COPS3, KRT18, CD320, CASP1, CENPM, SDF2L1, RRM2, SNORC, FTL, ACTG1, SPCS1, ATP5F1E, HMG20B, GPR18, BLVRA, VPREB3, TNFRSF1A, HSP90B1, ANAPC15, PSMB3, PLAAT4, MPIG6B, BRD2, UBE2S, LDLRAD4, GLRX3, APP, PHB1, MZB1, VIM, NME4, GMFG, DDX5, GYPA, CITED2, RUNX1, MPO, TWF2, ATP5MK, CDK2AP2, LGALS1, SERPINB1, HBB, IFRD2, RUBCNL, LAT2, BIRC5, RAC1, COX17, CYBA, NDUFC1, VAMP2, XBP1, MRPS34, MYC, MEF2C, MPDU1, HMGN3, WSB1, PYCARD, FLNA, PTPRS, TMED10, ETFB, SERF2, EEF1E1, CD180, CD59, ARHGDIA, HSD3B7, ECHS1, TPSAB1, S100A10, SERPING1, CKAP2, EPCAM, CCT6A, MS4A6A, NUCB2, ARPC3, ADA, ITGAX, ALDH1A1, SEC61B, NT5C, TM9SF2, NDUFS5, DRAP1, AP2M1, ZCCHC7, SLC43A3, PKM, CD22, IRF2BP2, MORF4L1, APOBEC3G, HSH2D, CLU, NOP10, MRPL4, REXO2, MIF, ISOC2, PLIN2, MANF, SIVA1, RIF1, MYLK, HNRNPC, CDC20, C1QBP, LAPTM4B, ALAD, MTLN, YWHAB, KIF4A, LPXN, SOCS3, LBR, RAD21, TRIM22, DLGAP5, FTH1, CIMAP1B, PTPRC, CTSG, PCNA, CAVIN2, GFI1B, TSPAN17, SERPINB8, POLE4, EBF1, ACY3, KNL1, CD84, PRKD2, CCDC186, MYB, EXOSC8, RNH1, LYST, POLR2L, AP2S1, PTTG1, ERG, ANK1, CDK1, DBNL, TUBB, AURKB, FDFT1, ZFP36L1, IFITM2, SCPEP1, COX7B, C1QTNF4, JUP, SSR4, KIF20B, MS4A3, NACA, SLC29A1, NUF2, HSD17B10, METAP2, PRMT7, ANP32A, SNRPD3, SSR3, RPS11, KNSTRN, UBE2J1, IQSEC1, SLC45A3, HAGH, HMGN5, IKZF1, SACK1A, RNASEH2C, IDH2, COX5A, DCPS, VDAC3, SLC25A37, JAML, SIGMAR1, TAFA2, PYCR1, H1-2, TMEM14B, SUPT16H, ANXA2, CALR, NFKBIA, HIGD1A, NICOL1, ENSA, HMBS, RAD23A, MRPL47, IFT25, NDFIP1, CEBPE, CD47, SELENOP, ST13, EFNA1, RHOA, SMIM10, YBX1, MYCT1, MEF2A, BLVRB, MRPL3, TIMM17A, MAN1A1, IQGAP1, UBB, MAGED2, TMIGD2, ADSL, TSC22D1, AUP1, MT-CYB, RPS14, HDAC7, PPA1, CCDC18, COX6A1, NTAN1, AIG1, CASP3, TFRC, MBOAT7, ATP5F1B, GPR171, SYPL1, CFP, NDUFA1, GADD45GIP1, IL18, PHF19, FNBP1, ATP5MF, DNAJA1, ANXA1, CORO1C, CD63, CKLF, SSR2, NUDT5, MRPL51, GSDMD, NUSAP1, ASPM, STMN1, MOSPD3, BOP1, AKR7A2, CALM1, ZDHHC12, TPX2, CD82, TOP2A, PRC1, MAPKAPK2, PTTG1IP, CALCOCO2, SASH3, SLC39A4, ALDH2, MPEG1, HPGDS, LYAR, PKIG, EVI2B, GADD45A, CXCR3, GRN, NDUFB6, PSMB8, TYMP, RAB32, UBC, CCT5, FKBP2, MRPL22, COX5B, UBE2L3, RRP7A, STXBP2, TPSB2, RUNX2, DUT, FAM178B, SIRAL2, DNAJC9, NDUFB2, PRDX4, NAALADL1, PA2G4, MRPL33, RILP, USF2, SMARCB1, CLEC4A, CCND3, COPZ1, POLR2E, HYAL3, CYTH4, ICAM3, NME1, COPE, NSFL1C, CD38, GPX4, LST1, CEBPD, CCNB1, KLF6, KCNE5, TM4SF1, IL3RA, CENPW, PSMA4, CARHSP1, VPREB1, ITM2A, CCDC167, SMDT1, PDIA4, CENPF, LAPTM4A, CLEC12A, MINPP1, IGFBP7, ARPC1B, CCDC34, AHR, GIMAP7, EMP3, HSPD1, CTSC, LY9, ICAM4, ANAPC16, STK17B, PSME1, SLC39A8, TMT1B, PPA2, PRELID1, IRF8, MT-CO2, RABAC1, EPOR, PLK1, MS4A4A, HLA-A, MRPL20, CDKN3, ENHO, H2AC25, RNF26, FBXW7, SNRPD1, EIF4A2, SEC61G, RGL4, MYCBP2, PTGES3, PRG2, PAK1IP1, HEMGN, GRPEL1, HIGD2A, DAB2, DNAJC15, CNPY3, PPP1R14B, MPC2, GRB2, IDH3A, HINT2, PARVG, BIN1, FGR, RPL28, APOE, MTMR14, P4HB, TCL1A, DBI, MRPL13, CDCA3, SRSF5, PNN, RNASE3, KIF20A, COXFA4, IFITM3, TNNI2, SHD, SPNS3, TOMM22, TUBA1C, CCDC112, H2AZ1, LSM5, HLA-DRB1, EREG, HK1, GCSH, FERMT3, GTF2A2, PDIA6, RPS28, PPOX, CD81, SCT, BBX, B3GNT2, UBAC1, S100A6, SLC39A3, GAPT, MCUB, CALM2, NDUFA2, EVI2A, BCL11A, TENT5A, NDC80, CD37, FKBP11, TTC27, SRP9, TIFAB, CYSLTR1, RCSD1, LITAF, TMEM141, TBCD, SRP14, USP18, SRRD, AURKA, NFE2, TUBB4B, HPS4, CNTRL, SNRPG, MRPL12, CD200, PAG1, SSBP2, ACTR2, ASF1B, TMEM71, CFAP119, HERPUD1, MRPL52, PDCD4, TRAF3IP3, FCRLA, STX7, CARD16, POLR2F, ITGB2, EMC9, ATG3, KIF14, SLC75A1, LAP3, AKAP19, EZH2, SEC11A, ACTB, DNPH1, CRELD2, MTMR11, PYURF, CLC, PAFAH1B3, DDX21, PTPRE, HBA2, TPM4, LILRB4, NUDC, ATP5MC1, ELOC, CCDC107, ERN1, LMNA, HNRNPDL, UQCRQ, ATP5IF1, FKBP4, TMSB4X, NEK2, TXNIP, CYB561D2, KCNH2, ATP5F1A, UBE2E3, PRSS57, FKBP8, HOXA9, APLP2, TNFAIP8, UBASH3B, IRF1, VAPA, BEX1, PHGDH, MRPL37, UGCG, LTA4H, MRPL27, KPNA2, CD74, ELANE, SELENOS, PSME2, CHCHD2, IRF7, PPP1R18, LRRFIP1, RHEX, PPM1J, CAMLG, U2SURP, SKAP2, GPSM2, MTCH2, POP7, BST2, PRMT1, CSTB, TGFB1, MYL12A, PPIA, IFI44L, BTG2, CIAO2B, NCOA4, AIP, EZR, PCLAF, DNAJC8, JPT1, RPS26, CDCA2, SRSF4, CFL1, MRPS25, NPC2, STOML2, PLA2G12A, SH3KBP1, YWHAZ, CSF2RB, SOD2, SEPTIN9, CDC25B, FXYD5, KIF22, KCNMB1, CLEC11A, PDAP1, PSMB1, H1-0, CCNB2, EIF3B, SERPINB6, EIF3D, CD33, ATP5F1D, CD2AP, TXN, ATP6V0E1, PHACTR1, ANKRD28, HMGB2, TSPO, PARVB, ANXA5, PLEKHO1, HNRNPM, BATF3, DYNLL1, SH3BGRL, DBF4, GGH, UBL5, S100B, COMMD8, TACC3, NAA38, GBP4, FYB1, HMGB1, TAOK3, UQCRC1, CD96, ATAD2, TRAPPC1, C1orf54, PNISR, HMSD, MPP1, IER2, PPP1CA, KBTBD11, NDUFB8, ARID5A, RPL41, SF3B5, HMGA1, HLA-B, CEP70, KIF15, HLA-DPB1, EIF5A, CD34, RAN, FUS, RFESD, HELLS, PFDN5, PTMA, WDFY2, DEPDC1, CTNNBL1, GSTO1, TAP1, TXNL1, TNFSF13B, RPL5, DNAJC19, CAPG, MICOS10, C12orf57, DCAF7, NDUFAB1, ERP29, ARV1, FAM111B, COA1, ENG, EIF4G2, TARS1, NDUFV2, HLA-DMA, MTDH, POLR1D, H4C3, VASP, CDK4, MKI67, LTB, PAXX, NDUFB4, CACYBP, BUB3, H2BC21, LY86, IL2RG, ITGA2B, LILRA4, HLA-DQA1, FBXO7, RHAG, ATOX1, EIF3A, CTSH, BACE2, FCER1G, FAM107B, CALM3, RETREG1, FEN1, UQCC2, IFI6, AKR1C3, HSPB1, GSTP1, S100A11, RPS19, ELOB, TNFAIP2, HLA-DRB5, CNRIP1, SUCNR1, NAA10, LSM4, DAD1, UQCR10, HLA-DPA1, NMNAT3, UBL7, MRPL28, MARCHF1, TSTD1, MRPL21, GPSM3, IFI16, GAL, RANBP1, AK1, TLN1, OAT, TRABD, IFI27L2, NAPA, NDUFA8, CD86, PSMB9, CLEC2B, SRSF10, PIM1, STXBP6, MAP1A, MIS18BP1, NCF1, AP1S2, TMA7, NDUFA9, KIF17, SYNGR1, NDRG2, DENND6B, AIF1, HNRNPU, HEBP1, CNDP2, ANGPT2, TIMM50, PLP2, HLA-C, GLRX, C1orf162, RAC2, EGFL7, PRKCB, POMP, CELF2, ARHGAP15, RGS19, PLAUR, TUBB2A, KIF2C, CYC1, SARAF, PFDN6, ARHGAP4, SND1, PLIN3, H2AX, DUSP23, KIF23, AKAP9, CSTA, OAS1, UBE2F, NPW, HSPA8, PCCB, DERL3, CAST, CISD2, HNRNPK, RNF168, LAIR1, MIF4GD, ANXA11, OCIAD2, AZU1, DEK, UVRAG, MACROH2A1, CSF1R, NHERF1, CARD19, RBMX, TIMM10, SNRNP25, RPL36AL, CIRBP, DNAJC1, MLLT3, GATA1, PDLIM1, AMMECR1, UBA52, TIMM8B, MT-CO3, SLC25A6, CD44, APOC1, BBLN, ATP5ME, PFN1, RAB13, RASGRP2, TAF7, TYROBP, MS4A1, HMMR, KCNAB2, LAPTM5, RHPN1, HLA-DRA, ZEB2, S100Z, BID, NDUFS8, FCGRT, PSMB2, FSCN1, SPINK2, AVP, TMEM14C, NAP1L1, ITM2C, RNASE2, HNRNPA0, HOPX, GART, CDC42BPA, CYTL1, UNC93B1, LGMN, EVL, GINS2, UCP2, WDR83, TAF9, FXN, PDZD8, TPGS2, NAGK, CTSS, CD48, PGLS, MBOAT2, NR3C1, CACNA2D3, NKG7, S100A4, PNMT, HBA1, ZBTB16, MYL6, NUCLEOLIN, SELL, RPS6KA4, GTF3C6, FOS, VAMP5, CKAP5, TKT, GNG7, GAR1, POLR2C, MDK, SH3BP1, LXN, TMSB10, CPVL, TCF4, NFIB, PPIB, ARPC5L, CYFIP2, NUDT1, DDAH2, PPP1R14A, HSPE1, IQGAP2, HHEX, CD36, SFPQ, DTYMK, SRRM2, ENO1, DDX39A, TPM1, GPX1, UROD, DHRS11, NUCKS1, MAD2L1, HBS1L, CAPZA2, NOL7, HACD1, DMAC1, CYCS, PRR11, CD69, CFD, NDUFAF8, LIMS1, CYBB, SRI, NREP, FCER1A, SNRPN, HMGB3, NDUFA6, LAMTOR1, SOD1, VAMP8, STRADB, PRDX2, SPI1, HHIP, LYZ, TUBA1A, ARHGDIB, EXD3, GLIPR1, EPSTI1, CALHM6, DTWD2, ZFP36, HPGD, LILRA2, RGS18, SP110, PLAC8, CCNI, SAMHD1, ID2, ACAP1, PRTN3, CREG1, CDCA8, SUPT3H, MCM5, TGFBI, HLA-DMB, TIMM13, TMED9, BRK1, GLUL, CSF3R, ATP6V0D1, ERICH1, CST3, SSBP1, MRPL41, TOP1, ID3, SH2D3C, SNCA, GNAS, RHEB, IGSF6, DCK, SNRPB, RNASE6, CDC42, MYDGF, GSN, CTSB, PARP10, SKA2, STING1, CCT2, HJURP, RPL8, KIF2A, ANP32B, HSPA5, CTSL, SAT1, CENPE, SLC25A39, SEPTIN1, ADRB2, NMU, SGO1, TRA2B, CKS1B, RBX1, ST6GALNAC4, NUP210, AKAP17A, MZT1, MGAT1, PRAM1, BSG, CHMP5, RASD1, ADD3, VPS29, BTG1, PPM1K, SUB1, HSD17B11, CD164, MGST2, MCL1, RAB11A, TLCD4, MRPS2, DTD1, ARL6IP1, EGR1, NCAPH, ACTR3, JUND, MRPL16, ILF2, CDCA7, PSMG1, FCHSD2, IFI27, CAP1, SMIM14, NDUFS7, SHTN1, LSM3, C12orf75, GYPC, HMGN2, CTSZ, RNF130, HLA-E, NDUFAF3, RAB31, TPT1, NBEAL2, GUCY1A1, MLEC, SLIRP, CENPA, FOSB, MARCKSL1, HNRNPA3, H3-3A, RNASEH2B, FLT3, RPLP2, PAK1, BOLA3, LDB1, RAD51AP1, JCHAIN, TNFSF10, ALOX5AP, EEF2, SMC4, HCLS1, SMC1A, CANX, HLA-DQB1, GNG11, TPI1, GABARAPL2, MSI2, PSRC1, MDH2, SMS, MX1, PPP4C, ITGB7, AHSP, TRAP1, CD68, HS3ST1, SMIM12, FAM162A, ATP5MC3, TSC22D4, TPRKB, SMIM1, MRPL14, SMC2, REPIN1, SEPTIN6, TST, TESC, ABI3, BCL2, PDE7A, STK25, CORO1A, SGO2, PSMA5, ZNF706, PSMB5, CD99, WDFY4, MAPKAPK3, SMAGP, PSMB6, ATF7IP2, TK1, ASRGL1, CDKN2D, APBB1IP, MED13L, SPIB, IGLL1, APOBEC3C, TMBIM6, TIMP1, GNAI2, ATP1B1, DDIT4, NFIA, GPR183, HES6, SPARC, FHL2, HCST, IRAG2, KLF1, RUVBL2, LAMTOR4, CST7, CLEC9A, LPCAT3, ARPC5, UBE2C, ADAM28, SMIM24, PBX1, CD52, ATP5MG, HTRA2, MNDA, LEPROT, B2M, SERBP1, TMEM109, UHRF1, FABP5, ERCC1, NIBAN3, RPA3, HNRNPH3, HP1BP3, SLC40A1, BUD31, UBE2E2, PSMD8, GJA4, ENY2, BUB1, WDR74, MND1, BLOC1S1, YIF1B, DCTN3, MGST3, COMMD3, MXD3
Column: elife-79363-supp2.xlsx-MDS1-Gene
Caption: and differential expression analysis to identify cluster markers for manual cell-type annotation and labeling (**Supplementary file 2**)  Cell-type specific markers for each of the studied conditions (adjusted p-value <0.01 and logFC >0.1)

Genes (1489): SMIM1, TIFAB, ILF2, VAMP5, RNH1, TIMM13, RBMX, CITED2, CD63, AHSP, CLC, CCDC90B, TPM1, ARHGAP30, AGTRAP, AKAP9, UCHL1, GYG1, BIN1, USB1, TBC1D14, GNAI2, ATP6V0A2, CACNB4, HMBS, POLR3E, DTYMK, SRI, SLIRP, ITGAM, PSMB1, APOL1, PON2, ATP5MC3, ANXA1, PFDN6, PLEK, AHNAK, SAT2, ITGB2, ST14, SND1, ACD, CCL4, ITGA2B, PTGDR, PFN1, RIC8A, RPL31, HRH2, UGCG, EML4, KRCC1, RPLP2, UROD, LAIR1, CD34, FTSJ1, BPGM, SNCA, CKAP2, CENPN, NUDT19, KIFC1, PDHX, DNAJB14, TRAPPC6B, CNTRL, NPR3, NXT2, TGIF1, FAM107B, ANKRD11, GYPC, PCMT1, HSPA9, CHMP7, AHSA1, MRPL13, P4HB, CAVIN2, ABHD6, HOPX, HMGB3, LAPTM4A, TMBIM4, CD2BP2, HCST, CAT, EIF5A2, MYCT1, REEP5, HLA-E, TMEM141, CD59, PPP1R14A, GNG7, CCL5, RCC2, YARS1, DTX4, PEBP1, HDAC1, LCK, ARRB2, CCNA2, GRPEL1, MS4A2, CDCA3, MDK, TRAM2, UBC, NKIRAS1, SELL, CMTM6, MYC, N4BP2L2, NCOA7, CPNE3, RPS19BP1, PPIB, IGBP1, OAZ2, L3MBTL2, SERPINB10, POLR2F, TMEM71, ATP6AP2, BEX1, GINS4, ANGPT2, HLA-DPB1, AKR1C3, ELOC, AKNA, CSTA, EXD3, KCTD12, GZMK, KLRF1, CASP4, RHEX, PEX39, DAAM1, GPR183, AURKA, SMIM10, EXOSC8, OAS1, ATP6V1G1, MIMS1, RAB27A, TTC14, RACK1, OSTF1, CST7, IGLL1, TAOK3, TXNL1, ARV1, IDI1, IFT25, TAF9, CD247, HMGN2, KPNA2, NDC80, CYSLTR1, TSPO, ST3GAL2, ARHGAP15, TMSB10, SGO1, DNAJC19, H3-3B, LDHA, TPSB2, HBB, BAZ2B, GALNT11, SELENOP, FCER1A, CTSS, CAP1, RASGRP3, CRB1, MSI2, BLZF1, AP2M1, BUB1, MRPL3, C1orf174, AZU1, SVOPL, CDCA8, YWHAZ, TIMM10, YWHAE, CD7, CALR, ARID4B, STAMBP, CSF3R, IRF2BP2, CMBL, NFE2, TXNL4B, GCAT, PCDH9, LGALS1, RSRC1, PMP22, SEMA4A, PRKAG1, CAPG, ORMDL1, NAGK, ARIH2, TXNDC12, EMB, HERC4, MTHFD2, GNLY, UBE2C, CD36, POLR2L, RNF157, SLFN5, CLEC2B, TCF25, TMEM229B, MRPL36, PYCR1, SYK, DENND2D, C12orf75, EIF3D, RASSF5, HBS1L, DDIT4, MRPL27, SERPINB6, CARD16, ENY2, TFR2, CTSG, ZBTB20, JAML, SETD5, PSMD8, DLGAP5, UQCC2, PSTK, MLLT11, MRPS12, FABP5, CST3, IRF8, HSPD1, STING1, HLA-F, PLAA, MPC2, UQCRQ, PLAC8, HYAL3, SMIM14, CCDC107, SNAP47, SEPTIN9, BLVRA, ATP5MC1, SNRPB, SUCLG1, SNRNP25, PRR11, LYST, TIMM8B, SEC61G, MRPS6, ISOC1, VDAC3, NSUN2, FAM162A, MLC1, SSR4, PRDX4, FTH1, BLNK, MIF, APPL1, ZBTB25, MTCH2, IKZF1, CCT7, CYTIP, MRPL22, TSTD1, GIMAP7, VMA22, FCGRT, FLT3LG, CMAS, DPM1, GSN, IKZF3, SSR3, CBX6, APLP2, TINF2, KIF14, METTL2B, LSP1, RSU1, RGL4, DNTTIP2, ATP6V1E1, SSR2, IFITM3, BACE2, BASP1, DTD1, TAF15, PARVG, UQCR10, IL2RG, CD52, GPSM2, CALM2, TPX2, UBE2D3, NAIP, ZDHHC17, RNASE2, AURKAIP1, CSNK1D, CDK11B, VIM, DBI, HMGN5, RUNX1, FGFR1OP2, PSMB8, MDM4, SMC2, TMEM205, CD160, TAPBP, JPT1, STXBP3, EGFL7, MAP1A, CD48, MRPL52, REXO2, CDK4, DOK2, RPL36AL, KLRB1, IFI44L, RASSF7, ZBTB16, OSER1, TIMM17A, GTF3C6, TMSB4X, GLIPR1, GSTP1, C12orf57, CSTB, PLAAT4, SLC45A3, UQCRC2, KLF4, CCDC88A, NCOA4, MRPL51, SMIM3, MS4A4A, SRPK2, TXN2, NDUFA6, HNRNPH3, ST3GAL1, EPX, TRMT112, POMP, M6PR, NAALADL1, HLA-DPA1, ABITRAM, VPS36, RASGRP2, ACTN1, HAX1, ISG20, MPO, RBX1, KIF20B, TMBIM6, LAPTM5, KIF20A, HLA-DRB1, CIB1, CCT5, ELF1, HADH, TM2D3, ZNF76, VSIR, CNRIP1, SEPTIN6, KATNBL1, CNPY3, EPCAM, BOLA3, GFUS, TNFSF13B, CPPED1, RPS19, GIMAP2, HLA-DMA, LAMTOR4, RHOG, ERAL1, TYROBP, FAM178B, ID2, CFL1, GZMH, PSME2, IL3RA, DCTPP1, HNRNPAB, DHODH, GNL3, TMED10, SPCS3, CD53, LAT, TGM2, CKS1B, HEBP1, ELANE, GGA1, BIN2, GLRX, TESPA1, TUBA1B, LXN, MX1, KLF6, SPARC, PRDX5, FAM174C, IMP4, LAMB1, PPP2R3C, DDX39A, BID, TMEM222, HSP90AA1, SCAF8, EREG, TROAP, STMP1, RSL1D1, PA2G4, GLRX3, HEMGN, APOC1, SP110, FOSL2, TXN, GZMM, DECR1, ATP5F1A, NUDCD2, RIF1, TSC22D1, PKIG, MAD1L1, PPM1K, FBXO7, YWHAH, NME4, GNB2, COTL1, ANP32E, RAD9A, IGSF10, IFNAR1, PSENEN, CDCA2, IRF1, MPZL3, SELENOF, VTI1B, CUL2, H2BC21, APBB1IP, TMIGD2, HDC, PDCD4, NME1, CCR2, ACTB, LRRFIP1, TMEM101, RITA1, SMIM7, RICTOR, ST6GALNAC4, MTIF3, CR1, ACTR3, NUSAP1, H3-3A, NDUFB6, SPNS3, MICOS10, DNAJC2, ABCF1, GBP1, ADA, ATP6V0D1, SLC40A1, CISD2, PSMG1, CENPF, OAT, NUCB2, ACADSB, TAF3, PLPP5, CLPTM1, MRPL37, MAD2L1, CYTH4, PPID, PNN, CDC20, RGS10, PPP1CA, PLIN3, VAV1, HIF1AN, STAT4, LAMTOR1, CKAP5, ARID5B, MINPP1, ASRGL1, DPM2, ATIC, NAA38, ARFIP2, DEPTOR, DPPA4, HMOX2, CREBRF, TST, NAIF1, KLF1, CLDN10, AP2S1, LST1, LETMD1, NARF, PYCARD, PDE4B, NFKB1, TXNIP, CXXC5, SRP19, EEF2, LSM5, SAMD3, ARL2BP, DUS4L, MT-ND2, YBX1, SPDL1, TOX, CCT3, TUBB, HBQ1, BNIP3L, GABARAPL2, IGSF6, NOP58, TNFAIP8, ARF1, FZR1, HIGD1A, RNF170, UCKL1, HP1BP3, WIPF1, YJU2, CSF2RB, TPT1, SLC25A37, TM2D2, CD84, ORC4, PIP4K2A, PRDX1, PSMB9, CTSC, MRPL49, RANBP3, ENTPD5, SFPQ, MLLT3, CCT6A, MYL12A, LMNA, SLC29A1, PCBP1, NREP, PHRF1, EEF1D, POLD2, STAR, MRPL12, HPGDS, GTSE1, TUFM, RPE, MPP1, ARPC1B, TRIM58, HBA1, IL18, TMEM176B, CCDC167, HSD17B10, CORO1C, MEAF6, TMEM134, VAT1, PDAP1, UHRF1, EIF3I, NAP1L1, CAST, GPR18, TFRC, XAF1, GZMA, S100A9, MMP23B, HSPA8, POLR3G, LPIN2, BEX4, GPSM3, TAGLN2, CIRBP, TMEM67, FKBP3, RNF181, SYNGR2, GCHFR, FOS, ADD3, RPF2, NDUFV2, NDRG2, CD320, UQCRB, PLPBP, TMED9, TCP1, AEBP1, ATP5IF1, LPXN, RAB11A, LYZ, DAD1, ARPC2, NUCLEOLIN, POU2F2, SCFD1, CLEC4A, ASPM, PAK1, DEPDC1B, HIPK2, CD82, HMMR, CD9, MRFAP1, SON, EIF3E, LIMS1, CTNNBL1, RUBCNL, ZNF32, TRAF3IP3, TNNI2, HERPUD1, EVI2A, ZNF335, TMEM177, CYTL1, UBE2E2, LGMN, PSMC3, HSH2D, ECI2, NUDC, EIF5A, KIF23, IFI27L2, PFDN5, HSPA1A, CD86, LGALS8, CA1, TDG, EVI2B, MECR, CLDN15, EIF2S1, SOX4, RUNX2, ZCCHC9, AFF3, EFTUD2, SH3BGRL3, CHMP2A, INTS6L, ELMO1, SLC16A7, RMND1, POLH, CDCA7, HNRNPUL2, RNF34, TIMP1, NHP2, TBC1D2B, LAT2, UPK3A, BRIX1, AURKB, HLA-C, NDUFS5, RAD23A, MS4A7, ZNF595, IFITM2, APEX1, SYTL3, MZB1, ATP5F1B, SPCS1, BUB3, OFD1, MXD3, MED4, TUBA4A, GPANK1, ACAT1, FYB1, RABAC1, C6orf62, UBE2J1, IFI6, GBGT1, ELP3, LGALS2, GFI1B, SH3BP2, SDR42E1, MKI67, STXBP2, SPINK2, PCLAF, PDE7A, EPS15L1, PTPN1, C12orf43, MGST1, EIF4A2, HACD4, DDX54, PTPN6, PTPRC, ATP5MG, MYL6, NMNAT3, BST2, SC5D, RLN1, CASP3, GIMAP4, ABI3, ZFP36L1, C3orf18, RPLP1, TENT5A, SATB1, CCDC86, CLEC10A, EAF2, FTL, H2AC25, SSB, CCNB2, UBL7, ACTG1, CDC73, CD74, PIMREG, MGMT, RNASE3, DDAH2, BPNT1, CD99, CHST12, HACD3, SIRT2, HSF2, PNISR, FLNA, PPP1R2, ANK1, ALAD, TUBA1A, DRAP1, ATG3, HSPB1, PNRC2, CNDP2, LPCAT2, CACYBP, CSF2RA, GOLGA7, DNAJB6, GRAP2, PRSS57, SEC61B, RSRP1, MZT1, HLA-A, KIF22, BCL2, MGAT1, RAP1B, LAMTOR3, MRPS15, SARAF, NDUFA5, ITM2A, NOP16, EXOSC1, CMC1, PLP2, S100A6, MRPS25, GNG2, MRPS17, PRDX2, ZBTB40, ECH1, NFATC2, NDFIP2, S100A11, ZNF7, MANF, RER1, NAGA, SPOP, GATA1, LTA4H, COPS3, RFESD, DAPP1, PLEKHO2, MRPL4, TIMP3, KDM5A, PLEKHJ1, KRT18, TPSAB1, MNDA, COPZ1, TMEM14B, NRBP1, LMO4, EIF2S3, TRIP4, TCEA1, ARID5A, NKG7, CYBA, HNRNPU, IQSEC1, SELENOK, ZFP36, NUCKS1, CD164, COA1, PTPRE, LIMD2, ARPC3, SAFB2, KLRD1, RRAGA, PBX1, SPRY2, XCL2, DHRS12, MYDGF, RRP7A, INPP5F, CHURC1, ARPC5, ACY3, L3MBTL3, SLC75A1, PHF19, GLIPR2, CFD, MATK, CCL3, SRSF7, HCLS1, PTTG1IP, RGS2, PRMT1, DENND10, GAPDH, CCDC28B, ALDH1A1, F13A1, ABCB8, RTL8A, RAB5C, PRF1, HLA-DQA1, METTL18, KDELR1, PRTN3, EBNA1BP2, KIF3A, RFLNB, STX7, MT1F, CHD6, DNPH1, SLC4A1AP, SUN2, TMEM9B, POP4, SMC4, SRP9, EBP, ABL1, RHAG, EIF4EBP1, MS4A3, SERF2, AKAP13, PHB1, DKC1, ARSD, FAM117A, PSRC1, EVL, ANXA2, HSP90B1, ATM, MT-CO2, IL4, SOCS2, NCAPD2, RPL35A, TUBB4B, C2orf42, NDUFAF2, IKBKG, RNF26, VAMP8, MYB, C19orf25, GLCCI1, COCH, CLPP, RGS19, NOP56, STAU1, HBA2, CRTC3, REC8, CHMP1B, CDK2AP2, SEC11A, CDC42, SGO2, EWSR1, CALM1, FKBP2, TSFM, ANKRD12, TMEM258, HSPA5, PTTG1, TASL, CCNG1, PHACTR1, FECH, FLT3, UBB, TKT, SNRPG, CLN8, CD37, LYRM2, SH3KBP1, METTL5, COX17, TCF4, DYNLL1, PTPN4, LYAR, RAN, CARHSP1, UBIAD1, ANKRD28, EIF3A, CENPW, SNU13, BTN3A2, CENPE, SEL1L3, COMMD4, PTGES3, PDIA6, PHLDA3, DNAJB11, TOP3A, TCEAL8, DUSP1, DEDD2, XBP1, WASF2, ADAM28, TADA3, GNAS, CDC40, RHOC, UBA52, NPRL2, IQGAP1, APMAP, MT-CO3, GATA2, INPP5D, PLIN2, SAR1A, MCL1, IL1B, RHBDF2, CUTC, ALOX5AP, RNASEH2B, PI4K2A, MEF2A, CLIC1, CLEC4G, POU2F1, BLVRB, IL27RA, SERPINB1, CETN2, LGALS9, GPX4, CKS2, PMAIP1, NFIA, ETHE1, NT5C3B, FOSB, HSD17B11, SYF2, RUVBL2, BCL11A, RACGAP1, ARPC4, ICAM3, ASCC2, CCND2, FUNDC1, CACNA2D3, PRKCB, MT-ND1, METAP2, WAS, MPDU1, IAH1, DNAJC9, SRP14, GALNT6, CA2, PSMA7, PLK1, RPL8, DCTN3, BEX2, UFL1, GGH, SYNGR1, TOP1, VAMP2, AMD1, C9orf43, UBAC1, SAMHD1, WDR74, MT2A, G6PD, ACAP1, SNX4, CRYGD, ING5, CPA3, CDK1, CYCS, TUBB6, HDHD3, MOB1A, NR1H2, NOL12, OAZ1, TMEM80, CORO1A, RMDN3, SHISA5, TAF7, PTK2, KIF2C, RHEB, LILRB4, ADISSP, GAR1, RNASET2, MED29, PRAM1, SCAMP4, UBE2V2, GSDMD, NOTCH1, DCAF7, VPS26A, NDUFAB1, TSEN54, GUCY1A1, LY9, SERBP1, NUDT7, SCPEP1, EGR1, CBR4, CAMLG, TERF1, UGP2, STOML2, ALDH2, SERGEF, PRKCH, DGCR6L, SLC25A38, POP7, BSG, MTFR1L, NEK2, TAP1, MOSPD3, GAB3, TTC27, RPL22L1, H2AJ, RUVBL1, LDLRAD4, TSR2, MYO1F, PDLIM1, MRPL55, RCL1, CD69, KCNMB1, TOP2A, SRGN, PAFAH1B1, SPIB, ARL2, GCLM, HLA-B, TACC3, RAB32, S100A4, RIPOR2, CXCR4, CCND3, ZNF544, ORMDL2, PHGDH, PAICS, RNF130, SFSWAP, TRIB2, APOBEC3C, MRPL33, HNRNPA2B1, DDX23, CAPZA2, PTGER4, GLUL, SNRPA, DDX21, RAD21, SSBP2, CENPX, PTGDS, CSK, SMARCB1, CKAP2L, GMFG, RPS27L, MEF2C, CDC34, ENO1, SFT2D1, CIITA, PCCB, CCDC50, SMIM24, CHTOP, ISG15, RTCA, ITGB7, HTRA2, DNAJA1, KNL1, STMN3, IL2RB, SERPINB8, VPS26C, RSRC2, MAGED2, MRE11, S100A8, QTMAN, SAT1, FCGR3A, MRPL28, CLU, ERP29, EPOR, B2M, PNMT, ARMH1, MIS18BP1, PLD4, FGFBP2, PBXIP1, H4C3, PHB2, BTG1, ZBTB17, LY86, TPP1, CIAO1, LBR, H2AZ1, MYL4, EIF1B, TMEM98, PKM, ATP5MF, WDR45B, MT-CYB, FHL2, TMEM14C, METTL8, IFI16, CYRIB, CCDC71, APOBEC3G, G3BP2, DSTN, ERG, KIAA0930, FCER1G, CCT2, EMP3, PREB, HMGB1, HLA-DRA, ACAA1, RINL, GAPT, SH3BGRL, IRF2, FSD1L, CDKN3, TRH, HMGB2, GPATCH4, ENSA, NDUFB9, MON2, CUTA, NCAPH, DDA1, MLF1, TPGS2, BLOC1S1, RAMP1, EIF3L, BIRC5, HPRT1, LEPROTL1, PAFAH1B3, SUB1, MRPL14, ZNF200, PPP1R18, WSB1, RIC3, SPON2, MND1, PABPC1, FKBP8, LENG1, LPCAT3, BCAS2, SMS, KNSTRN, PDHB, DDX5, MAEA, SUGT1, HLX, UROS, STK17B, TRAPPC2L, ERCC1, C1GALT1, PLEKHM1, ICAM4, IRF7, MCRS1, LPP, HBG2, CELF2, BZW1, CTSW, SRSF5, DNTT, CEBPD, JCHAIN, FERMT3, H1-0, APBA2, SRSF11, FGL2, CCNB1, TOE1, S100A10, WNK1, ACAA2, CD44, ANGPT1, RAB37, PSMB5, TMEM242, HSPE1, SASH3, BBS4, BUD31, MRPS7, POLR2E, HLA-DMB, TMEM70, IL32, PPP1R7, ITM2C, XCL1, ZEB2, ISOC2, HLA-DQB1, COMMD6, PCSK7, CCNDBP1, MACROH2A1, CD180, EIF1AD, RBCK1, RNPC3, STMN1, ARHGDIB, FGR, DNAJC4, HDAC7, AIF1, WRN, SLC38A1, HMGN3, EAPP, CREBBP, HBD, TIFA, INKA1, CEBPA, NAA60, ALAS2, MMD, DBNL, COMMD9, HEG1, MT-ND5, LITAF, SNRPN, ARL6IP1, KCNH2, CFP, CUL1, CRHBP, CSF1R, BTG3, JADE1, SOD1, PKLR, TUBA1C, SYPL1, TRA2B, RNASE6, PSMF1, RBM4, MS4A6A, SH2D2A, NPC2, DEPDC1, NUP214, MFSD6, SLC25A5, HNRNPA3, MRTO4, NUDT5, TSC22D3, SLC39A4, TDRD3, TLN1, DEF6, CTSH, WTAP, LCP1, ZDHHC12, HLTF, ZYX, NECAP2, SLC25A26, DENND6B, AHR, LRPAP1, MAD2L2, TRIAP1, LUC7L3, HNRNPDL, NOP10, SEPTIN1, NUF2, ATP5F1E, GRN, SNAPIN, FXYD5, ARL6IP5, RAC2, CZIB, IDH3A, ZFAND6, ECHS1, RPL39, MAX
Column: elife-79363-supp2.xlsx-MDS2-Gene

Paper: PMC9904760 (part 1 of 2)
